Paper: PMC13711450
Source: Rummagene, which extracts columns of genes from supplementary tables. Genes are given as human symbols even where the study used another organism, and not in the table's order.

Column: mmc2.docx-0-Antibodies
Genes (8): ADIPOQ, GAPDH, GPX4, ICAM1, LEP, RORC, SLC7A11, TIGAR
